Paper: PMC12789879
Source: Rummagene, which extracts columns of genes from supplementary tables. Genes are given as human symbols even where the study used another organism, and not in the table's order.

Column: CNS-32-e70744-s002.docx-1-Gene_name
Genes (12): ACACA SREBF1 IL6 PPARG SCD FASN CPT1A CPT2 HADHA ACADM HMGCR PPARA

Column: CNS-32-e70744-s002.docx-2-Gene_name
Genes (7): FASN ACACA PPARG PPARA HMGCR SCD SREBF1
